Paper: PMC11063905 (part 14 of 15)
Gene lists read by software from the paper's tables and supplementary files (Rummagene). Names were converted to human gene symbols, whatever the organism studied; row order is not kept.

Column: mmc2.xlsx-TableS69-Mes
Genes (1666): SOX2, MCM5, COL17A1, SH3GL2, S100A11, SLC9A1, CBX1, CHEK2, LCN2, PGD, PAK1, HELZ, GPT, FLOT1, TFAP2A, PTGER3, TG, XRCC5, BMX, PIM1, STXBP1, KLRK1, IFIT1, KLRD1, ACAD8, ANKRD1, C8B, GAD1, NDC80, EXOSC5, RXRA, VAMP5, GNAI1, RGS4, HSP90AB1, ERH, KLRC2, MCM2, PSMA2, FEM1B, CDC25C, TIMP1, ETS2, INTS1, TCF4, GIPR, SYK, MYBL2, RBM19, HOMER2, SNTB1, ENPEP, SNCA, LGALS8, VCL, ARHGAP45, PBK, MTMR4, FASN, DAXX, RAE1, CXCL8, NUDT21, ESR1, VEGFA, KIF23, APC, HCFC1, GAST, FGF20, COPS7B, INHBB, FASTK, F5, IMPA1, TOB1, ALDH6A1, MACF1, MAX, POLD2, LY6H, CXCR6, SSTR2, NR1D1, BRCA1, HCRT, SOX10, PNPLA3, TMOD1, GNRH1, MYB, GABBR2, COQ8B, DVL1, MAPK7, CCNA1, FASTKD5, BRF1, CX3CR1, MDH1, NOL4, CCL19, CSAG2, CYP3A5, AKT1, ADCY10, ENG, PI4K2A, TSPAN4, CACNA2D1, SNRPD2, TCAP, SUPT4H1, UBE2B, VASP, CHRM4, TRH, LGALS7, HCLS1, FABP1, CBX5, TRIP6, PIK3C2G, ANG, DGKE, CEBPB, KLK3, ACVR1, NPBWR2, CXCR4, CA9, MDFI, GRIN2D, AR, DUSP10, NR2C2, PCSK1, MAST2, MEF2A, UBASH3A, CXCL14, GATA3, EEF1E1, GRK6, PLA2G4A, GPC3, WDR74, CYP3A43, BCL6, DHX29, PRKCI, ENTPD3, KLF4, IL1RAP, FST, AOX1, ACVR1B, MEF2C, NTS, AGR2, LEPR, ESRRA, CTCF, UNC119, OXTR, PSMD10, ENTPD4, BTBD1, CYP2E1, GSK3B, LEP, TK1, PLD1, ADAM23, TRIP10, MAPRE1, MYH6, LDLR, HDAC2, SMAD4, ANK1, PLCG2, KRT13, TFF2, EHHADH, AJAP1, IGF1, SERPINA5, STAT5A, FBP1, MAGEA3, CAMK2G, MOG, FZD2, SNX4, MC4R, FGF18, CALCR, CARD8, SMN1, CUL3, RAB2A, RASA1, PDGFA, HMGA2, COL4A3, KCNK3, PRUNE2, RRAS, SOSTDC1, HSD17B8, FGFR3, GRAP, MYLK, CDC73, ABCC2, ALDH1A3, CFLAR, CDK12, IFNAR1, SP2, PCK1, PTPN12, FPR1, MED13L, BCR, FLNA, RUFY2, TTBK2, DHRS2, CHEK1, ATP6V0A4, RBM38, CDKN2C, STAT5B, CHAD, FOS, S100A7, LCK, BUB1B, WNT3, MAP2K4, MYL4, IGF1R, RAD54L2, HMGA1, CCL20, IFI27, ANXA2, PPARG, GNAS, ACTN2, MEP1B, SF3B5, GNAL, USP6NL, SET, POLR1C, ERBB3, NCK2, ADM, HGS, FES, SMC3, SLC25A42, FZD10, PRLR, PTH, NCOR2, MYL1, NPY, CLDN11, MAGEA9, PPM1B, CDC45, RANBP9, CTSG, SMAD1, SLC18A2, UXT, PFDN1, WDR48, SRRM2, ELL2, FHL1, POLR2D, SPAG7, PARK7, AURKB, URI1, FRAT1, ERBIN, CSN1S1, ACTG1, MAP3K7, RSAD2, POLR2E, CDK2, PTCH1, NCAN, TAL1, PLA2G2A, SPARC, GRIA4, APOH, FGF3, CCN2, GINS2, UQCRB, TDRD7, AP4S1, SRPK2, E2F1, GSTA3, GIPC1, TSC22D3, TRIM29, ZNF580, MAOA, DSG1, TRMT61A, ILF2, USP14, CCNA2, PDZK1, COL2A1, RNF34, HLA-B, WNT10B, MAP2, SPIB, DLK1, TEAD1, MAPK3, GHSR, GIPC2, BCCIP, FSTL1, RAD9A, PTPN11, AKAP1, SORT1, SRC, FGF2, FHL2, OIP5, IFITM1, DSC2, ETV4, COL4A1, CALCA, TGFBR3, MAGEA12, TRIM24, ROR2, NFKB1, RACK1, ANXA1, CREB1, ZYX, WNT1, NOTCH1, CD19, CCR1, IGFBP6, NPR2, PDE4C, POLL, KHDRBS2, H3-3B, GNB2, GCLC, ERBB4, PLEK, HNF4G, PCBP3, TNFRSF11A, SHC2, SIT1, ECT2, GABBR1, PPARGC1A, CENPA, STAT3, SMAD6, NFATC4, ATF4, CCL16, CKM, HBEGF, CCR3, CD79A, LMO2, ADRA2A, ADAM15, GRK5, IL6, HRH3, NCOA6, ACE2, FOSL2, ZAP70, FZD7, ATF1, REN, WASL, SCG3, HLA-DRB1, FGFBP1, CCN1, GRP, PRPF40A, DYNC1H1, APOA1, RNF130, RELA, PKP1, EIF4A2, PRKCA, MTOR, TRAT1, APPBP2, TBL1XR1, TXNIP, APOE, SMAD3, CXCL3, PTGDS, MFNG, AVPR2, MMP1, H2AC11, UNKL, RYR2, TTF2, ARL6IP4, KIT, PLCB2, AMH, LRIG1, TGFB3, GPD1L, COPS5, ATF6, LGALS3, TRAF6, PEG3, DCN, XAB2, PCP4, ACTN4, RPL8, CNNM3, JUP, CREM, GPX2, CSN2, TTN, RPL4, F3, PMCH, EDNRB, MICA, SERPING1, PDE3A, OXT, RUNDC3A, MMP9, SRD5A1, SYT11, PPARD, KLF6, AMHR2, ADRB3, MED18, CKMT2, PRKCE, PDK2, LAMA5, GNAZ, PRB3, ODC1, CEACAM1, SLC27A5, TTC31, KCNB1, NGF, PSEN2, TNNT1, TGFA, MAGEA4, NPPC, MMRN1, UBE2I, ADRA2C, CNN1, CARTPT, OAS1, SP110, MAP3K11, DYRK1B, APP, MXD1, CAMK2A, IL12B, PIK3CB, CDC6, WNT5B, VIPR2, HERC5, IDE, EPHA4, TNFRSF1A, UBE2D2, BLK, DGKZ, ETS1, PDPK1, YWHAH, CXCR2, GTF2F1, CORO2B, ARG2, CXCL1, KIF5B, RNF43, P2RY6, RNF40, TGFBR1, TSPOAP1, RPA1, ZBTB3, BAD, CDKN2A, ISG15, CCR4, CSDC2, AK1, NR3C1, DAB2, SDC2, AKR1A1, GLDC, GFAP, YWHAB, SMC2, VPS13A, SPOP, CACNG2, XIAP, SEMG1, ANK3, PLK4, GAB2, CHRM3, FZD1, PKD2, NDUFS3, MINK1, EXPH5, PPBP, MAPK10, FABP3, RGS20, ROR1, TYROBP, FZR1, HSD17B2, NIPBL, RNF138, ABL1, CSNK2B, POU6F1, GSTK1, COL18A1, MCM6, FRYL, MLPH, NAP1L2, H6PD, RPS6KA2, MEF2D, CDC25A, MAPK8IP1, NTF3, FANCF, CD247, MAGEA11, GPR17, TBP, CAMK2B, CDT1, PRKAA2, NTRK2, SHMT1, RAN, COPB1, PAF1, TGFB2, FRZB, APOB, RPS6KA1, PLIN1, GRK4, CA12, NCAPG, APOD, TPM2, CSRP3, ACTA2, SHC1, HLA-C, IL7, TM7SF3, SQSTM1, POMC, RDH11, HDAC7, IL1A, LIPC, ERCC1, COL4A4, NUCLEOLIN, GNB5, FOSL1, HSPA8, PKLR, RPS6KA4, NOTCH2, AGTR2, MAPK8, SCGB1A1, LDLRAP1, NPAS2, NMU, SERPINA3, TERF1, ARHGAP17, FADD, CTSS, AGT, WNT2, BRCA2, STAT1, INHBE, NOTCH3, BACH2, LAS1L, HSPA5, SMAD7, TRAK1, PTPRO, MDM2, NOS2, XCL2, BCL3, XRCC3, ABAT, ALDH1A1, SOCS1, ARRB2, INA, F2R, MYH7, GSTM2, ASF1A, NR1H4, EZH1, TGFBR2, TFG, ATXN3, IER3IP1, SLC17A2, GNG12, FYB1, LPL, SKAP1, DLX5, SMAD9, HTR1A, GRB14, FGFR2, CDH5, HDAC4, HNRNPM, DMD, SFRP5, YWHAQ, NT5E, STK10, OPRM1, GSTM4, SLAMF1, VDR, CR2, SERPINF2, PTPRZ1, RPL10, NRIP1, HLA-A, LASP1, F2RL1, CYP2B6, SATB1, SERPINE1, LALBA, GRIA2, SUMO2, TNFRSF14, XRCC6, SYNJ1, ACTC1, STK17A, DRD2, GNA15, GNAI3, FSHR, BAMBI, SSX4, GC, PECAM1, YWHAZ, FGF1, VLDLR, TMSB4X, THBS1, ACSL5, L1CAM, DYRK4, PAK6, IL6ST, RNF125, NPM1, TNNC1, ROCK2, MAPK8IP2, MAPK1, SCRT1, SELP, PLG, IL5, CDK3, SART3, ARAF, CYP2J2, CCND3, RAD21, ABI1, VIM, EREG, FGFR4, FZD5, NEFH, CTNNB1, STOM, TNNT2, CLUL1, SH2D4A, MAPK6, CXCL11, TBK1, PLK1, PLCG1, AKAP11, GSTA1, CARHSP1, UBC, NHERF1, AKR1C1, RAB3A, NTRK3, MYL11, STMN2, GHRH, HLA-G, C8orf33, ABI2, RAI1, LHCGR, CMA1, STAP1, RPS26, GNGT1, RORA, PSEN1, RHOD, CREBBP, ACAT2, UBB, GALNT14, PROC, UBE2L6, KIR2DL3, TJP2, MYBPC2, PPIE, SSTR5, MSX1, ACTA1, ZNF345, CLDN1, GALNT10, AP2M1, OPRD1, PRKCD, PITX1, CD4, EIF3E, HTR2A, S100A4, MATN2, IL1B, TSHR, RIGI, CDC37, FHL5, PKP2, PON1, PRNP, HADHB, TCF7L1, SERPINB2, FMOD, CALCB, MAGEA6, PRKCG, BEST1, TREX1, SSX3, HIRIP3, GHRHR, MAPK11, S100A9, CSNK1G1, LTF, EFNB3, SCN3A, AHSG, MAPK9, COL9A2, TH, CLASP1, PRKACG, RGS14, IVL, FER, ALAS1, CDK9, FGF6, STK32B, PITX2, EEF1B2, PTEN, PRL, MYH2, SND1, EEF1A1, IARS1, BLNK, IL2, TSG101, TAC3, VPS28, SMPX, TRIM48, CD8A, MMP7, TLN1, MED17, TFPI2, CGA, CALM2, ORM1, ESRRG, MYBPC3, FYN, CASP3, UGT2B28, SFN, SIK3, NFE2L2, MYF6, NR2E3, ST6GAL1, PPP1R2, KPTN, PHOX2A, FANCA, RXRG, CDK7, CTNNA2, CD36, MYH9, GATA2, MGST2, LPA, CAV1, PIK3R3, CCL2, ZNF23, ITGA1, ADRB2, UGT2B15, CPOX, USF2, AK2, MED14, CSNK1A1, MED21, ACVR2B, WNT11, PIAS1, MYC, DAPK2, BGN, PSENEN, ADH1B, TTC27, ALPP, NEUROD1, POLE3, APLNR, IL17B, POLR2I, ATM, CAVIN2, TMPRSS2, MCM4, SCARB1, CEL, SMURF2, OBSCN, LARP4, CLIC1, SCD, SST, EDN3, ADCY1, PIK3CA, CTTN, ACACB, KRT5, EWSR1, PRKACA, PNRC2, LZTFL1, VEGFD, BMPR2, ZCCHC8, MAP4K5, CDKL5, HAGH, SKP2, SMAD5, EYA1, CSNK1D, CDSN, SYNCRIP, SRF, COTL1, SYT1, IL15, UGT1A5, CDC34, CLU, LDB3, PCDHA4, MME, ADCY3, ORC1, CALB1, OASL, KRT6A, MYLK3, SPEN, PPP3CA, DLG4, IL2RB, EP300, TERF2IP, PLEC, RAF1, BCL11B, EAPP, EXOC2, NKX2-1, B4GALT1, ADAM17, PXN, CUX1, PRKN, MSX2, SEPHS2, UBQLN4, LCT, DRD3, PRR15L, FOXA1, MOGS, TERF2, ZNF606, CAMKK2, KRT1, RAC1, TXN, CLPB, TSPO, TNF, SLC22A11, FKBP1B, XRCC4, HDAC1, CPSF1, SERPINA4, TLE2, ALB, ZBED1, CTNND1, TJP1, IRS1, NMBR, NAP1L1, CYP1A1, FOXI1, CUL4B, KDR, INSIG2, HDAC3, P2RY1, CSTA, C1QB, SUMO1, TNFSF11, CSNK2A1, SDC4, TNIK, CDK4, CES1, MAFF, PTK2, GPRASP1, C7, UCN, KHDC4, ALK, TBX3, MAPKAPK5, NEK3, FGF8, BCKDK, FAF1, LRP6, ANKS1B, CD40, ALDOA, HSPB2, LUZP1, MYL2, SH3GL1, VCAM1, IL1RN, CEP135, RPS6KB1, POU2F3, NOL7, MDH2, CXCL6, NCBP2, MGLL, RALBP1, PHEX, ACTB, IFIT2, AK5, AURKC, CYP24A1, CASP1, TPD52L1, JUND, FOXA2, SAFB2, PPP1R13L, CETP, IFIH1, ARSL, GRWD1, ALDH2, LRP5, TGIF1, AKTIP, TAF9, IFI44L, INHA, DBN1, CCR6, REST, ATP6V1E1, ATF7IP, KIDINS220, ZHX2, S100A10, HRAS, CYP4A22, PLSCR1, ACVR2A, SYNJ2BP, HDAC5, BCL11A, ADIPOQ, MET, PRAME, CA2, ACP1, USP18, POLR2F, INS-IGF2, PLAU, RPS2, HTR2B, BRS3, IRF3, KLRC1, PRDM10, ECSIT, DUSP3, CHD3, PRPF4, FN1, FGF9, DYNC1I1, ERCC2, BCL2L1, TMSB4Y, TUBB3, DKK4, CCDC6, CBFB, KNG1, PIP, CRH, EPB41L2, CALM1, AGPS, GLA, CUBN, PTPN21, COPS7A, CXCL13, CPNE6, ZNF8, TMBIM1, TFAP2C, GNRHR, SCTR, CADPS, COL4A5, SHMT2, HOXA5, APOC3, MAPK13, ARHGEF6, TNC, GTF2H1, COPS6, PSMD1, EPB41, ALDH3B2, BCAN, B2M, RBM15, DVL3, SELE, TCF12, PTPRC, ISL1, RET, CENPF, DLG5, MST1, XBP1, AKAP5, EGFR, DCK, PIAS3, TBC1D10B, SRP72, CSN3, AHCY, BMPR1B, GRB2, CD2, NR1D2, METTL5, CACNA1D, IRS2, CDK5, RUNX1T1, GBA1, LRPAP1, PDE3B, KLK2, MYO7A, PIM2, AKAP10, NFASC, ASPSCR1, MPDZ, MAP3K5, CCK, NUP210, STUB1, FGF4, AMPD1, HNF4A, ADCY8, HSF1, NTSR1, PRKCQ, CFAP45, CBFA2T2, CCND1, UBE2V1, TNFRSF11B, CSK, SPEG, SMARCC1, NCOA3, MLX, CD63, POU2F1, SAP30BP, WIF1, MAP2K3, PLA2G7, EEF1D, DES, CER1, PSMD13, CDKN1B, SHH, LIG1, MYOZ2, CIAO1, TTK, TCEAL2, CAT, FBXO5, HSD17B1, TTR, PSPC1, BFAR, TFF1, PRDX1, PLA2R1, GAL, MYOD1, BMP5, NUP107, AFG3L2, NFYC, TCF20, LIFR, EGF, BMP4, MGP, TGM2, SPTAN1, CCND2, PRMT1, SCT, STK16, DGAT1, CDC20, UCHL5, SEMA3C, TYMS, PEX5, VIP, ADORA1, PPP1CC, KLRC4, PRKAR1A, CYSLTR1, MAPKAPK2, AKT3, MAGEA2, PLPP1, PAGE4, RAPGEF5, AKR1B1, ASTE1, UTS2, CALCRL, HNRNPD, ALDH1A2, SLC17A9, CANX, RPL3, NRXN1, NCOA2, TPM1, MMP2, KLKB1, HGF, CDK5R1, BMP2, CRKL, SOCS2, NGFR, TMPRSS3, TBC1D2, GALT, APLP1, SMARCB1, PC, MAML3, HLA-E, PTPN6, RCHY1, MAP3K13, ARNT, PARP6, YY1, SPI1, WNT2B, XCR1, BTK, KAT5, TUBG1, EIF4B, CHGB, RPH3AL, COL1A1, MCHR1, GPAA1, SIRPA, KLHL18, PLCB1, IRAK1, YWHAE, MAP2K1, SCN5A, NR1H2, ZBTB16, JUN, MSLN, COMMD3, PENK, IRF4, DKK1, ADCY2, NFATC2IP, ID2, ARHGAP1, UNC13B, HSPA2, MAP4K2, PNRC1, EDN1, PLCD1, CDC42, ST6GALNAC2, ABHD4, IGSF1, SP1, TNNI3, APBB1, PRKACB, XK, GCG, MAGI2, DSC3, LMO4, KAT2A, BMP7, NOS1AP, FAM50B, DCTN1, RUNX2, CNTN1, USP11, CCR2, ALDH9A1, KLRC3, MYOG, PTGDR2, RPS15A, ALPG, NEK2, GRIN2A, MEIS2, PCM1, AFP, MBL2, TOP3B, EIF4E, ITGA5, MDM4, HBP1, RGS2, SUZ12, NOC2L, SGK3, TMEM140, FGR, PRKCZ, MYOC, SLK, GK2, ITGB4, CDK6, TOP2A, GFRA1, EIF5B, SMURF1, PLCE1, PTGES, OTUD7B, COL9A1, ACTL6A, RING1, CRYAB, HDAC9, LTBP1, MYO3A, LIPG, MC5R, A2M, GTF2B, SNAP25, DCX, XAF1, SYN3, RBL2, DLG2, JAK2, MX1, PLEKHB1, RBL1, NPY5R, PFDN2, PIK3R2, HLA-DRB5, CDC7, MATN1, MOS, PTGS2, NME7, BAHCC1, KRT17, CACNA1A, HIF1A, HLA-DRB3, UBE2A, PKM, DSP, PRMT3, H2BC21, CDK16, SP100, NEB, GLB1, TAC1, PTN, DYNLL1, AGTR1, H2AC8, CDH2, DGKD, FPR2, PLA2G10, BAG1, TP53, ESR2, PACS1, RAD51, LIPE, LIN37, ERBB2, GRK2, TAT, CTBP2, MUC4, TYRP1, ATN1, UBE3A, BSG, DEFB1, ENO1, DYRK2, MUC7, CRIP2, DKK2, SNF8, GOLGA5, PGM1, ACACA, SORBS2, MTA1, SREBF1, ALDOC, BMPR1A, MYOZ1, RAB3D, CAPN3, DNMT3A, NEDD4L, SIN3B, FABP4, CXCR1, IAPP, EIF2AK2, CXCL5, PFN1, CTBP1, KCTD15, STAM2, NRP2, TBL3, FIP1L1, ZNF274, LGALS3BP, H1-1, GHR, CBL, ID1, CHRD, CSF2RB, RAPGEF1, CPT1A, PDE4D, PIP5K1C, ABCB1, CREB5, KCNA4, LRP2, PCNP, PTHLH, BCHE, ATF2, TAF4, IKBKG, TRAF2, SOCS6, ACSL1, HSP90AA1, SIRT6, CACNA1C, RUVBL1, MAP4K1, PSMA6, ACO1, PDGFRA, TF, EIF4G1, MEOX1, TNNI3K, SIRT1, MYBBP1A, KIF18A, ADRB1, RXRB, TSC2, HCK, GALR1, GCM1, CAV3, TAF7, YTHDC1, BMAL1, H2BC12, GLS2, SULT1E1, PDE2A, PLA2G5, MUC1, PAFAH1B3, DHX9, HPRT1, CXCL12, MMP3, AKAP12, RPS6KB2, PI3, CDKN1A, H2AX, VWF, PAK4, VAMP3, MYBPC1, HNMT, IRF7, NOTCH4, MYL3, MAP2K7, CRK, MAOB, PPP1R12A, VTN, GAPDH, SKIL, RB1, CDK10, NME3, LATS1, CSNK2A2, C5, CLK1, FGFR1, SSX2, WNT5A, EFNA5, SREBF2, HEY2, PDIA2, SSTR4, TGFB1, TLE1, NCOA4, HIPK2, ECH1, RYR1, CP, SIX3, DHCR24, CXXC1, DAB1, SPHK1, CYP2C8, ANPEP, MAFK, GPC1, DNM1, ID3, BRF2, APCS, PDE9A, DVL2, TFDP1, EIF4EBP1, MAPT, CTNND2, CLK4, MECP2, CENPE, CXCL9, PLCB3, FANCC, UCHL1, MAP2K2, SLC38A12, OPRK1, HCRTR1, CDH1, MEP1A, LYST, GPC4, SNX6, ADRA1D, LYPLA1, SLC17A6, TRAF3, LOXL2, GOT2, PTH1R, FBXW7

Column: mmc2.xlsx-TableS70-BL1
Genes (981): PFN1, MDFI, CHEK1, PIK3CB, TNC, EEF1G, AKT1, IL18, GNA13, EFNA5, CXCL8, AKAP12, PBX3, MAGI1, E2F1, MTA1, IARS1, DNMT3B, CHUK, HLA-DRA, PDS5A, NTAQ1, MAPK6, MAPK14, ALDH1A1, ACTN2, INS-IGF2, KAT2B, U2AF2, APBB1, SERPING1, WNT16, GNRH1, ZBTB16, FRK, RAC1, GSTM3, VCP, TIAM1, B2M, EBI3, ATXN1, DVL2, CREB1, PTGS2, HDAC9, PTX3, NUCLEOLIN, CLIC1, ITPKB, GATA2, NR2C2, CDC42, COMP, MMP2, MAPK8, MGST2, SCNN1B, TBP, EDNRB, TBX3, PLCE1, PIP5K1B, NOTCH3, IL4R, COL5A2, PI4KA, MAPK8IP2, PLK1, CALML5, UGCG, GNG12, LEPR, MUC1, ATP2A2, PTPN13, SLC16A1, CDC6, BRD7, IL2RB, POMC, PMAIP1, TCF12, TRAF2, CXCR6, FAS, VSIG4, NFYB, SDC2, NCBP2, UCHL1, CKB, ANKRA2, NOC4L, COL5A3, CXCL5, CD40, HCK, LTF, HNRNPK, ARNT, TAB1, CYP2C19, ADORA3, TIMP3, DYNLL1, INSR, EPHA3, PLXNA3, FOXP3, ADIPOQ, S100P, BOLA1, IL12B, CKMT1B, RPS6KA6, CEBPB, AKR1C3, HLA-DRB3, BMP7, CEACAM1, CAMK2B, XAF1, COIL, FGF3, RAC2, VCAN, BCAT1, ZNF787, NOX1, GNA14, FN1, KRT19, KYNU, SRC, RIPK4, CD72, GPX7, XCL2, ACP5, GSTM2, UGT8, SMAD3, CSNK1G1, MAPK9, IL13, YWHAH, SELENBP1, MEST, WEE1, PDE9A, CCR2, CSF1R, HNRNPM, PSME1, SMARCA4, GATA3, GAST, ELANE, ADH1B, SYK, GPX3, TWIST1, ARNT2, NPY, ITK, PLSCR1, INS, TFCP2, PAK4, LIF, PLAU, EWSR1, TTBK2, KRT6A, CXCL12, PRKACG, MAPKAPK5, CCNB1IP1, PIK3R1, INHBB, NRP1, TLR8, HERC6, CSF2RB, PDPK1, RXRG, ELF1, AGT, ITGA1, CCL2, C1QA, CCR10, ITPKA, CCL18, RPS6KA2, GATA6, GNAI2, PIK3CD, PLCG1, DDA1, DPP4, PRKAA1, TREM2, IRF8, H2BC11, FGF13, SPIB, VLDLR, IDH2, IFNG, TGFB1, AHR, FBXL18, PLCB1, STAT6, RXRA, CASP1, FPR1, LAMB1, CRYAB, MMP11, PIAS2, CEP70, IL12RB2, FABP1, PGM1, SMN1, FCGR3A, PRKACB, COPS6, HLA-DRB5, TAP1, SCIN, DDC, PTEN, IL2RA, KAT5, FOS, GLG1, EP300, CSTF2T, SERPINB5, PRKCG, SORBS2, GFAP, NFATC1, MAFK, IL6, MT2A, DBN1, KHDRBS1, STAT3, IDO1, CD8A, FASLG, MTR, PRKACA, GOT1, STAT5A, CCR6, BMPR1A, ADCY7, CCND2, HTR2A, ID2, WIF1, RBM7, COL1A1, CYP3A4, INPP5D, CTCF, ANXA1, COL10A1, UBR5, PLA2G2E, CDH13, PTPN6, USP1, MAGED1, JUN, SPARC, RANBP9, LEF1, FZD1, GSR, SERPINA1, KHDRBS3, WNT4, ADCY2, TBK1, CSNK2A2, CEP43, CXCL9, IL1B, TLR7, PAK6, CTLA4, RAC3, SYNJ1, GPRC5A, PTPN11, POP7, ITPR1, RAB40C, CD3G, CTSS, IRF5, PCDHA4, CCR4, NFYA, LRP2, S1PR1, ABI2, BAG2, PIP5K1A, NCF1, PRL, LIPG, CDC25C, NRAS, CCL25, GATA1, SYCP2, CD38, PLA2G4A, TYK2, FABP4, IDH3A, BID, MTOR, UBC, PRMT1, TLE5, CYP4A11, COL6A1, PDGFD, SMC1A, SUMO1, ESR1, RUNX1, CBLB, NR3C1, MARK2, YWHAZ, PTPRK, GNG11, KRT17, UBXN7, TGFBI, OCLN, MYC, CD2, APCS, XRCC1, RAE1, TUBB, CRIP2, MUC7, THBS1, FHL2, KNG1, COL1A2, NUP153, DGAT1, CYP3A7, CEBPA, RGS7, SPC25, ING1, BGN, IL10, HERC5, CD74, SMG1, SOS1, NMU, GSTT1, ITGB1BP1, TNFRSF17, CARD8, SAA1, PRKX, SGSM2, DCN, CDIPT, DSG3, HSPG2, SMAD5, DEFB1, SIRT1, SIAH2, CCL11, C5AR1, CCL20, GZMB, CTSB, DRD4, DOCK2, MEF2A, ITGAM, COL18A1, SHH, APC, CSK, IL18RAP, PRKCA, MPDZ, PRR11, GRB2, CCNE1, RPS6KB1, COL9A2, TRAT1, GSTM4, AKTIP, SRGN, TLR4, CCR7, EN1, PRTN3, BCL2A1, HNRNPU, SGPP1, PLA2G2D, CMA1, SMURF2, ATM, FYN, NCF4, FOXA2, CHP2, SMARCD3, NQO1, HBA1, VCL, CALM1, ITGA6, PKN1, ABL1, GRP, GPX4, PTPRC, ACTN1, MST1R, WNT5B, GPBP1L1, NOTCH1, IRF3, RPA1, SIX3, NTRK3, HPGDS, FZD9, CCR5, CD69, TNNI3K, MOS, AR, CLU, KLF2, RUNX2, GSK3B, CAMK2A, LMO4, PAK1, ATF3, SERPINE1, OGDH, AURKB, RASSF1, TGFBR3, NEK2, NES, WASF1, MYL2, KRT5, CDC7, ZNF408, PAK3, STAT5B, REPIN1, LCN2, FBN1, ANP32A, CCL7, UBE2D3, GRK5, FGF2, AKT3, SOX10, HLA-DRB1, MAX, TNFSF11, MMRN1, TNF, CD36, PLCB4, CCR1, GPC4, NFKB1, ORM1, IL12A, ITGB2, SECTM1, CD3D, LAMA4, GMNN, ACTN4, CISH, SNRPC, MED1, PPP3CB, PRKCD, GNB2, JUND, CTNNB1, TLN1, ATXN7, XPA, RYR2, CXCL1, GBP2, HLA-B, CSF3R, JAK3, SELE, GSN, MDM2, PTGDS, ENPP1, ARSL, GTF2B, PLA2G2A, PRKCZ, FBP1, ATF1, MB, FGFR4, C1S, S100B, HIF1A, ZFYVE9, VASP, PAX5, PPP1R13L, CXCL10, DOK5, MAP2K2, PTPRF, FBLN2, GZMA, ATRX, CYP3A43, MS4A1, RB1, GIPC1, PEG3, HLA-A, MMP7, SELL, ADAM9, VAV1, SPI1, GSS, TNNT1, CD79A, LCP2, PDIA3, IL2, HSP90AB1, PRKCQ, STK4, IRF7, PPARG, DOT1L, HOXA10, NCALD, CAMKK2, UNC119, CDS2, NT5E, PIK3C3, JAK1, MYL12A, PIP4K2C, TK1, UBE2I, NRIP1, PDZK1IP1, CDC45, PTN, SNF8, EGR1, EFEMP1, C3, PTK6, CDCA3, S100A1, GPR18, TNFAIP3, PTGER4, CACYBP, KIF18A, CRIP1, PSEN1, BSG, RAPGEF4, CDKN1A, PEG10, CXCL11, EED, ETS1, CD1D, CCL19, ITPR3, HES1, UTP14A, EHHADH, SP1, LEP, P2RY14, HDAC1, CSNK2B, CASP9, TNK2, NR1H3, HLA-E, NCAPG, KIF5B, HMOX1, YWHAB, BANK1, F2R, CTSK, XCR1, OPRM1, EGFR, TUBA1A, CDC5L, BMX, FUT7, S1PR5, GNA15, ACTB, GABPA, VAV3, CD44, TCF4, KLRC2, CDH1, CCND1, E2F6, CTNND1, PPBP, COL11A1, MAPK3, SULT1E1, KDR, SSX2, TFG, STK16, HOXA1, PEX19, IGF2R, ZHX2, PIM1, CD247, FCER1G, PRKCB, UPF3A, CYP4A22, MAPK1, ALDH1B1, DTX2, CALCA, BTRC, DYRK2, PAX6, CCNE2, HGS, IGF1R, ARHGDIA, COPS5, SF1, ALDH1A3, FCGR2A, HSPA2, NUDT18, IGF1, RAD23A, CAMK2G, MEIS2, C1QB, CD3E, MAVS, SDC4, LYN, HDAC3, GNG4, IL12RB1, SMAD2, SH2D1A, CCL8, RSAD2, CA9, TGFBR2, AVPR1B, CSRP3, PPP1R15A, TSC22D3, RIBC2, TAL1, PBX1, PLPP2, LRCH4, MET, CDT1, POU2AF1, APP, CDK4, RRM2, KCNA3, HOXA5, PNOC, USP13, TNFRSF1A, CSNK2A1, TFEC, CSNK1D, ACVR1, IMMT, HDAC5, CYP1A1, LTB4R, ECSIT, MCM10, GTF2F1, MCM2, CCDC85B, C3AR1, NR1H2, GPRIN2, AXL, COL2A1, CDK9, FGR, INPPL1, GHR, PIP4K2B, SOCS1, CYP3A5, ADRA2A, SIAH1, TYROBP, GLDC, KIT, NUDT21, SHC1, SMURF1, PLA2G3, CCN2, SMAD6, EDN1, RUNX1T1, ACSL5, SHMT2, RGS2, SLPI, DGKZ, SUZ12, RORA, RUNX3, TFPT, IRF1, CCL21, FANCG, CCL4, FURIN, JAG1, POU2F1, CFH, TLE1, ALOX5, DSP, CD86, POLA2, PIK3R2, CASP8, RET, STAT4, MAP4K2, BLNK, COL4A1, SLC25A5, PIK3C2G, SMAD9, RIGI, IL15, CXCR3, COTL1, HEY2, MAP2K6, TRADD, SNCA, KRT14, MYB, BRCA1, PSME3, KRT15, HRAS, HDAC4, STK39, WRN, PSPC1, PRAME, JUP, STK17A, CD4, ZNF426, CCL5, SET, AGRP, HSPA1A, CYBB, LYZ, KCTD9, TBXAS1, SFN, CCDC33, LCK, RFX1, FGF9, ANKS1B, ICAM1, KPNB1, BATF, GNMT, SMAD4, TUBGCP3, TLE2, PKIA, PTK2B, FHL1, MAGEA11, XAB2, ZAP70, PKP1, CSN3, PIM2, HSP90AA1, RAD51C, RGS20, CXCL13, RIPK1, MAFF, COL4A5, ATN1, GNAI1, GRN, SPEG, TAF1, THRA, RAF1, PIK3CA, MSH5, CIITA, PKN2, USP7, NAP1L1, BCL3, POU2F2, GPR17, GALR1, GALR2, HAND2, KLRC1, DHCR24, ELAVL1, IGFBP3, RAD21, YES1, MMP1, RRAS2, ABHD4, ACLY, CD53, IRS1, IL16, H2AC13, CAND2, CR2, PNPLA3, HBB, DKK1, RPS6KA5, MMP9, COL4A2, MMP3, LSM1, DNMBP, CDK2, RAPGEF2, DYNLT1, GAL, APOE, ACTG1, MBNL3, TNNI2, BRAF, SSTR2, CREBBP, CX3CR1, ODAM, GC, LBP, JAK2, MRPL58, PTPRZ1, KCNH2, NOL7, LPL, ARAF, NOS3, PSMC5, TFAP2A, WHR1, ITGAV, TGFB1I1, OSMR, PPARGC1A, EPHX1, SCYL2, NRF1, KLRD1, F2RL1, TP53, GSTP1, CD19, BTK, CYP2E1, FOXA1, DAXX, NFKBIA, RGS1, ETFB, MAP3K1, CTBP2, EFNA3, H2AC12, CDKN2A, ANXA5, ITGA4, MFAP5, DLST, DGKI, MAOB, RUVBL2, CP, COL4A4, SYNJ2, RYR1, CCL3, PLCG2, CDKN2C, TBX21, STAT1, HLA-C, NPM1, CDKN1B, MMP13, VIM, EEF2, VCAM1, APLNR, CBL, COL5A1, IL7, HOMER3, AP1M2, HSPA8

Column: mmc2.xlsx-TableS70-BL2
Genes (642): TNFSF11, BTK, PTPRC, TLR4, CRKL, HDAC9, STAT5A, POU2AF1, RAD21, A2M, CEBPB, PRAME, ADCY2, RANBP2, LIPC, CD36, GFAP, PIM2, ENO2, MEOX1, KRT20, KRT15, MMP13, NRIP1, FPR3, UCHL5, CYP27A1, CDH5, IL20RA, LTF, CDKN1B, POU2F1, HSPB2, IGFBP7, COPS5, THBS1, PLCE1, SST, IRS2, CD40, BCAN, OAS1, JAK1, NPPA, AGT, PLCG2, CETP, EEF1G, PTPN11, CCL2, RPS6KB1, NCOR2, GATA3, MED27, LRPAP1, PTN, SMAD7, MYB, CRYAB, EDN1, CS, YWHAZ, MBP, NOL10, EDNRA, H2AC8, INHBB, GCG, GSTM3, CCR6, CR2, CD74, CDKN1A, ANXA3, PIK3R1, ELF3, NFKBIA, HBA1, ITGB5, IGFBP2, DNM1, CISH, ACTA1, GTF2F1, ANGPT1, CYP1B1, SH2D1A, FN1, CALR, TFEB, BAMBI, IGSF1, EPS15, GPX3, FRZB, YAP1, USP32, PLK1, PLSCR1, LPL, TRADD, LCK, CXCL9, TCF12, PCK1, FOS, BMX, FGA, CST3, CALM1, HBB, TLN1, TNNT1, MTOR, GSTM5, CCR7, PTEN, CCL7, CP, PC, NFE2, TKFC, MMP14, PROX1, MCHR1, RPS6KA1, ADRA2C, UGT8, TGFBR1, CD3D, MX1, TNFSF14, BANK1, JUN, LBP, KRT18, UBE2N, MED15, CD79A, BMP2, H3C6, ESR1, IFIH1, CDK3, AOX1, PPBP, HSPB3, PATJ, GOT2, ITGAV, HDAC3, LUC7L2, HSP90AB1, IGF2, HSD17B2, SDC1, AR, CCL20, PAX6, MUC7, PRKCB, S1PR1, CRMP1, KRAS, ORM1, ERG28, IRF7, NMU, CPE, MARK4, IL12B, NPY1R, KLK3, IKBKB, PTGS2, HLA-DMB, HGS, CTLA4, DRD3, IL1B, PKLR, FBP1, APLNR, ERBB2, ALDH1A3, IFNG, CXCL13, ACKR3, POMC, CCR5, CNTF, RXRA, JUP, APCS, PLA2G2A, ETS1, ADRA1D, BCLAF1, FGFR3, GPC4, KIFC1, GNAZ, ADRB2, IGF1R, GRK6, BSG, PSMC5, GIPC2, RPS15A, PLPP1, WNT10B, PIK3CA, ADIPOR2, CCR3, ACTB, IRS1, APOC3, CHRM2, CDO1, KIT, TUBG1, GPR17, NRXN2, CD44, PIK3CB, TRAF2, SCARB2, ITPKB, HIF1A, CCL19, TFEC, FOXA1, CLU, EGFR, CFD, ADRB3, ALK, VAV1, SMG1, IGFBP4, ADRA2A, TM4SF1, ID3, ACP1, P2RY13, PDZK1IP1, GADD45G, GSTA4, IFITM1, LIPG, COL1A1, TLE1, MGLL, CCL21, STAT1, GRB14, CXCR2, HLA-E, CHD3, P2RY14, MED22, EP300, AGTR2, OCLN, LRP1, IGFBP3, HK3, CCL11, SCN5A, NOS3, CD79B, ALDH1A1, POU2F2, CXCR4, H4C3, SMAD3, GTF2B, ANXA1, SERPINA3, IRF1, HLA-DRB3, TCF4, ITGA7, ACTL6A, EEF1A1, RIGI, HSD11B1, ALB, NGF, CTCF, LZTR1, GNB5, APOA1, H1-2, COL4A5, SP2, CXCR5, WRAP53, SERPINB9, DMD, ITGB1BP1, KITLG, TXK, PNOC, KPNA2, GSTM2, IKBKG, CCR1, CD19, LOX, CLDN4, LIPE, KRT19, ELF5, RPL35, ITGA1, MRE11, LGR5, IGFBP5, DPP4, ITGAM, SERPINE1, SP1, PNPLA3, RAB25, GAL, ARNT, USP18, TGFB3, CD4, RAPSN, FGF7, H2AC12, FCAR, ERBB4, IL12RB1, GBA1, MDK, F13A1, LEPR, CXCL10, INSR, CXCL11, CTNNB1, B2M, IGFBP6, CEL, PLA2G3, SPP1, MAPK3, FGFR4, TCF7L1, C3, ABI2, CDK4, GPR18, ITGB4, RPL18A, GHR, CCN1, SELL, MEF2A, NOTCH1, IRF6, TIMP3, MMP7, GRP, UBC, TTR, SCYL3, NOX4, FYN, EGF, IDE, TFRC, TPM1, PYY, PTK2, BMPR2, SELPLG, ASMT, GRB2, PMF1, FGFR1, VIM, ABCB1, MMP1, IAPP, TF, COPS6, QTRT1, KIF2A, CDH13, MMP9, ALDH3A1, PTPRCAP, RSAD2, BATF, PIR, LCP2, CD2AP, IL6, COL2A1, HBEGF, EFEMP1, SRC, DEFB1, CREBBP, FGF1, HP, GPRASP1, CCL18, DAXX, TBP, CD247, CSNK2A1, NCOA2, CXCL12, ISG15, NPY, USP11, RHOBTB2, CRK, SUZ12, MUC1, NCOA1, PSMB9, FCER2, APOA4, VLDLR, SERPINB2, ADH1B, C3AR1, PRL, CREB1, TNC, PTPN3, SNRPB, JUND, AKT1, TIMP1, MMP3, FEM1B, AURKA, AHSG, ACSL1, CCL3, EHF, HERC6, DAPK3, NNMT, STAT5B, OPRM1, APRT, STAT3, RXRB, WNT1, BDNF, MAP2K6, TRAT1, RELN, GABBR1, PLAU, ADIPOQ, GATA2, DST, RCAN2, RUNX1T1, RGS10, NCOA6, ATF2, SIRT6, PLCG1, H2BC5, UBD, RELB, PCOLCE, AGR2, FMOD, CAV1, PROC, GSN, BRD4, EBI3, PTPN4, TOP1, PNN, SPTAN1, FANCG, HSPB1, UBE2D3, ABLIM1, CD5, G0S2, TGFBI, APOA2, ZAP70, UGT1A8, ALG3, LSM7, NFKB2, INS-IGF2, NMI, SS18L1, RAB11FIP2, CDH1, PKM, IQCH, PAX4, DGAT1, PPARGC1A, TLR2, NUP214, DAB2, SNCG, JAK3, PPARG, BCL2L1, UBTF, CTSG, SCN3A, MMP2, CD14, AP3S1, FABP4, EXOC5, COL11A1, TPD52L1, FPR1, WNT2, HSPBP1, HSPG2, HIPK2, PLEKHA5, GSTM4, EXT2, DCN, KRT14, HEXA, SF3B4, ABCF3, PTPN6, ALDH2, CCR2, RB1, PRKG1, LRP2, PML, GNAI2, ENPP1, MDH2, CMA1, AMOTL2, UBQLN4, UNC119, LEP, APP, MED17, IGF1, F2, PRKCA, ITK, TNFRSF17, IRF3, VEGFA, FZD7, MS4A1, HTR2B, GRK5, TG, PRKCI, COL6A1, TNF, PLIN1, PLA2G7, PTH, EDNRB, MAOA, FGF2, HSPA1B, EN1, RXRG, PLCB4, C7, CD8A, CCR4, BLNK, GRIN2D, MYBPC1, LYN, KLRC1, CDKN2A, IL18, GNA14, SOCS1, LDOC1, CXCR1, REL, CALCRL, ADIPOR1, OLR1, CRH, CLDN1, ALPK1, CXCR3, KIF1B, TK1, GJA1, PRKCQ, CD2, TP53, NAPA, ACTG1, KRT81, PARD3, TGFB1, ADM, OSM, AKR1C4, PTH2R, RORA, PSMB8, IL23A, FGR, COL18A1, OPRD1, MED31, ADH5, HDAC1, PTPN1, NR2C2, PPIF, SELE, SLPI, MICAL1, PPARA, CTNNA1, PAX5, CTSB, TYK2, SPI1, CCN2

Column: mmc2.xlsx-TableS70-LAR
Genes (650): CEP55, CD44, TOP2A, MAPK12, FABP4, THBS1, ADIPOR2, OAS1, CCR6, MPL, RGS14, CCL19, PRKCB, WDHD1, SMC5, BAZ2A, KPNA1, HPGDS, AR, TBXAS1, TACC3, F2, NGFR, ADRA2A, FZD6, MME, MEP1A, CSNK2A1, GPR17, CP, ERCC6L, PLAU, ANXA1, S100A9, RASA1, EXOSC2, SMAD4, DNM1L, COX4I1, RECQL, PCBP2, CALML5, ORM1, GSTM3, SRC, PRC1, MAP3K7, MAOA, HLA-DRA, NCF1, DCTN1, GJA1, LAMA3, PRKCD, SERPINA3, POU2AF1, CDC20, GNAI1, PTMA, TUBA4A, COL5A1, NFKBIA, HERC6, GRP, XCL2, RELN, INHBB, FGA, PLAT, GTF2I, KHDRBS1, CREBBP, CCR4, KRT5, CDC45, BIRC5, UGT2B17, VAV1, CD19, NCAPG, CXCL5, ZBTB16, SPP1, RACGAP1, PPP1R8, UGT1A8, KIT, CD38, SOS1, PTPN6, SPRY2, TIMP1, PLK4, MAD1L1, BLM, ITGAM, BTRC, SNX4, RPS6KA2, PTGS2, SERPINA1, POU2F2, RBM19, STAT2, MMP2, PLA2G2A, TBP, F3, SRP9, TBX3, CCL11, PRL, CYP2C19, UBC, HDAC2, CDK1, PTN, CIITA, BMP2, CD2, PIK3CB, TGFBR2, RBBP5, CXCL12, PBK, LBP, CDKN3, SMC3, TM4SF1, RFX5, MAP2K6, HSP90AB1, HELLS, CCNA2, CDCA8, CDKN1B, ARMC6, UBE2C, GRB10, ACTN1, ARID3B, TFAP2A, PLIN1, MAFF, CCNB2, IRF1, MKI67, CYP27A1, EFEMP1, C3, CREB1, FLOT1, AK2, JUN, TK1, GDF9, C1RL, CDC6, HLA-DRB3, TNF, WEE1, IRF3, PF4, WNT1, NEK9, PCDHA4, ADAM9, CCN1, MCM10, FOXM1, GPX1, GSDMD, CYP4A22, TMPRSS3, IGF2, FGF2, EXO1, PLCG1, GPC3, CD79A, AGTR2, TRAT1, PITX1, GPX7, VCL, TNC, F13A1, SYNJ1, TBL1XR1, SGTA, INS-IGF2, COL4A5, BAG2, GATA2, MMP9, B2M, NINL, LCK, COPS5, IFNG, AKR1C3, PLCG2, TRAF3, NPY1R, VLDLR, IRS2, GZMB, SMC2, EPHX1, CRK, LEPR, CXCL2, HLA-A, DPP4, CENPU, BRIX1, LPL, POMC, TUBA1B, NDC80, SPARC, CXCR6, GPER1, TGFB2, CD8A, PRKCA, LRP8, CCL2, IL6, GINS4, MBIP, CLK1, KLF9, GNAI2, GPR18, ADAM17, SLC26A2, MELK, ALDH9A1, KIF23, CCL20, PIK3CA, CCR5, MYD88, THRA, KLHL12, ANXA6, PSEN1, BACH2, CSF1, CCL21, CAMK2B, IL7, CCR1, BCL6, SAA1, HMMR, BUB1B, NDUFS3, MAGEA6, BTK, HSPB1, CHD9, MEF2A, FOS, MMRN1, SDC2, RBP1, PIM2, CYP2E1, MYT1, PRMT5, PPP1R13L, UGT2B28, FASLG, OCLN, IL1B, IAPP, HSPA8, PTH2R, PDZK1, MED20, PAX5, CDC16, VCAM1, PPBP, ABI2, SFRP1, TSC22D4, DBP, RSPH14, SLAMF1, RRM2, H3-4, CXCL1, AAK1, CHEK1, IL18, ZAP70, RPS6KB1, ALDH3A2, SELL, PTPN11, EGFR, CXCR2, PPARGC1A, PLK1, PDCD6IP, CD69, S100A2, IRF9, TRIP10, CHGB, ECT2, LTF, GPC4, CXCR4, ASPM, SNAPC4, TRAF2, KHDRBS3, TIAM1, CCN2, HHAT, PSMB9, APOA1, FBXW11, TTK, KDR, RUNX1, MED6, TIMELESS, POLA2, MX1, TRIM36, NFATC4, COL17A1, RSAD2, MMP7, COL18A1, ADRA1B, MS4A1, C8B, MUC7, MAD2L1, FCGR1A, DDC, SRSF1, CXCL11, GATA3, HBA1, RIGI, NUSAP1, S100B, S100A10, NCOR2, CCR3, FOXO3, CDH1, IFNGR1, APP, TCF4, AGT, TOX4, ITGA6, TGFB1, POLE3, LRP1, IFIT3, MMP11, LRP2, SAT1, PMAIP1, MED15, ADH1B, VAMP1, RAD51AP1, CTSG, NUAK1, NPY2R, TPX2, IGF1, FADD, S100A7, ABCA1, MAPK9, ITGAV, MMP1, DCN, PXN, GNAI3, KRT18, RPL35, STIP1, SOCS6, IRS1, CYP2C8, BICD2, RPP14, RGS2, NCF4, PDZK1IP1, COL10A1, APOL6, GREM1, MCM2, EDN1, WNT5A, STAT3, IRF5, KIF20A, PTEN, MED21, NEK2, CEBPB, ACAD8, GNA15, P2RY13, ACTG1, SMAD2, PIAS4, ID1, PPARG, DTL, ACP1, EXT2, VEGFA, MAPK6, INSR, IGFBP5, ALDH2, XAF1, NFKB1, PSMC3, COL4A3, GSTM2, STAT1, PPP1R2, VCAN, IL6ST, DLGAP5, TP53, PLXNA3, IL2RB, CENPA, GSTA3, CTLA4, FN1, JAK2, RANBP2, WNT10B, GSN, CAV1, DSP, MAGEA3, NR3C1, ANG, GFAP, KRT8, ETV5, MMP3, ACKR1, GBP1, LIPG, AOX1, GHR, XCR1, YWHAH, TCF12, TIMM8A, SAA2, TP73, NFYB, SF3B5, KRT17, WASL, TXK, STK4, SERPINE1, CTNNB1, MATK, IL10, CDKN2A, CDK3, CCNB1, CD14, PIK3R1, ANGPT1, SUMO4, COL1A1, ACTA1, NUAK2, SMAD3, CDH13, MAX, PRAME, LAMB1, STAT5B, KRT19, MSH2, GAST, HLA-DRB5, MEOX1, SERPINH1, NNT, SOCS5, MC3R, CLU, CCR7, IL17B, PDGFRA, FYN, EP400, FGG, KRT14, CXCL13, RXRA, KLRC1, ELF3, RGS1, H3-3B, HSPA1B, PHLDA2, ALOX15B, IFNA14, ADA, SERPING1, RALGAPA1, KIF4A, ALB, VPS54, IGF1R, IFNGR2, UGT1A6, SRGN, TNFRSF17, POLB, SUMO2, CXCL10, COL3A1, SOCS1, TERF1, CSRP1, RUNX1T1, MAOB, FLNA, PDPK1, KRT15, MPP1, A2M, RPA1, ICAM1, HJURP, EVX1, LEP, BATF, KIF11, TUBA1A, MEF2C, IGFBP3, LCN2, RFC5, ALDH1A3, HLA-E, EGF, GSTP1, EP300, EDNRB, DHRS2, SUB1, PKP3, INPP5D, MCM4, PLA2G4A, CDT1, C5, LTA, FPR1, VDR, CLDN7, IRF6, FOXA1, OLR1, HSD3B2, SHCBP1, S100A8, HSD17B7, C5AR1, HSD17B2, EIF4ENIF1, SFN, DEFB1, NBR1, CX3CR1, DDIT3, FAS, TGFBI, CPOX, GSTA4, GPX3, LIPE, HERC5, IL33, OSMR, SELE, ESR1, SPAG5, EPCAM, TLR4, FBXO5, KRT6A, TNIK, POLR2D, NIPBL, RELB, HBB, TRAF1, ADRB2, SUPT4H1, EPB41L3, ADIPOQ, CALD1, HUS1, CD40, BCL11A, AKT3, PTK2, TRADD, KIF2A, CXCL8, MAGEA12, WNT2, E2F8, PNKP, ALOX12, IL2, PCK1, NRIP2, CXCL9, IRF7, FCGR3A, SUMO1, PTPRC, IGFBP7, DCTN2, CDCA3, CYP2B6, IFIT1, ATF3, PLSCR1
